Gene lists read by software from the paper's tables and supplementary files (Rummagene). Names were converted to human gene symbols, whatever the organism studied; row order is not kept.

Genes (14): B2M CD69 CRYAB FST IL32 IRX4 LHX6 NEFH NEFL NEFM NPTX2 TMEM204 UCHL1 USP44
Column: CAS-111-4594-s002.xls-Table_S1-Table_S1_Nucleotide_sequences_of_primers_and_probes_used_in_this_study
Caption: assay. Nucleotide sequences of the primers used for cDNA cloning are described in Table **S1**  Tables S1‐S3  Click here for additional data file

Genes (31): CLDN5 COMP CYP26A1 EMX2 FRG2 HBA2 HOXA7 HOXA9 HOXD1 HOXD10 IRX4 LHX6 NEFH NEFL NEFM NKX6-2 NPTX2 NUDT10 OTP PCDH17 PCDH8 PRDM13 PRPH PTF1A SLC32A1 SOX3 SPON2 TAMALIN TBX21 TMEM204 TRH
Column: CAS-111-4594-s002.xls-Table_S3-Table_S3_Characteristics_of_31_genes_selected_by_MeTA-array
Caption: assay. Nucleotide sequences of the primers used for cDNA cloning are described in Table **S1**  Tables S1‐S3  Click here for additional data file

Paper: PMC7734003
